Paper: PMC11080813
Gene lists read by software from the paper's tables and supplementary files (Rummagene). Names were converted to human gene symbols, whatever the organism studied; row order is not kept.

Column: JEX2-1-e65-s002.xlsx-string_kmeans_clusters-protein_name
Genes (77): ITGAV, A2M, C3, GAPDH, CFI, ANXA6, INA, H2BC13, KRT14, HPX, MFGE8, CFL1, RAP1B, ATP5F1A, HBA2, SERPINA3, DSTN, YWHAZ, HP, CEL, RPS7, KRT1, LAMB1, SERPINA1, TUBB3, ANXA1, PKM, H4C6, KRT2, H3-4, FN1, ANXA2, RPS10, LAMA1, VAMP2, RPS4X, MBP, CPA1, TUBA1A, APOA1, TNC, TUBB2A, NCAM1, SYN1, CLTC, ALB, FLG2, EEF1G, KRT9, CTNNB1, ITGB1, PTMA, TF, AMY2B, LAMC1, ACTG1, ARF1, ATP5F1B, PNLIP, CTRB2, UBA52, AMY2A, VDAC1, MARCKS, RAB10, NCKAP1, RPLP0, ITIH4, CCT7, COL1A1, H2AC14, SERPINC1, EHD1, HSP90B1, NPTN, TUBA4A, KRT10
